Paper: PMC6491794
Gene lists read by software from the paper's tables and supplementary files (Rummagene). Names were converted to human gene symbols, whatever the organism studied; row order is not kept.

Column: mmc1.docx-0-1
Caption: Supplementary material
Genes (21): ANKRD55, BLK, CCL21, CCR6, CD28, CDK6, CTLA4, FCGR3A, FCRL3, IL10, IL6, IRF5, PADI4, PRL, PTGES, PTPN22, REL, SLC22A4, SMIM20, STAT4, TNFAIP3

Column: mmc1.docx-0-4
Caption: Supplementary material
Genes (30): ATG5, ATXN1, BANK1, CARMIL1, CCL21, CLEC16A, DDX6, ETS1, FCGR2A, HIP1, IFIH1, IKZF1, IL12B, IL12RB2, IRF5, ITGAM, JAZF1, LBH, LYST, NMNAT2, PTPN22, RASGRP3, SH2B3, SLC15A4, SLC17A4, STAT4, TNFAIP3, TNFSF4, TNIP1, TYK2
